Paper: PMC12759125
Source: Rummagene, which extracts columns of genes from supplementary tables. Genes are given as human symbols even where the study used another organism, and not in the table's order.

Column: sj-docx-2-tam-10.1177_17588359251411096.docx-0-Supplementary_Table_1_HRR-related_and_or_PARP_inhibitor_sensitivity_genes_list
Genes (138): FAAP24, FANCG, NBN, STK36, PNKP, MMS22L, PSMC3IP, DNASE1L2, TOP2B, FANCI, RAD51D, TEX11, XRCC3, ABL1, DMC1, LIG3, BRIP1, RAD21, DNMT3A, UBE2N, UNG, BRCA2, FAAP20, NAMPT, RPA1, DDB1, XRCC2, IPMK, UBE2A, DUT, PLK3, FANCA, BAP1, CDK12, MND1, CDK5, POLM, KAT5, GTF2H3, USP1, ATAD5, ATR, G2E3, PTEN, ERCC8, SLX1B, ZSWIM7, RAD52, FANCM, POLK, FANCD2, ESCO2, SLX1A, MCM2, FANCB, SHPRH, MAPK12, FEN1, SLX4, INO80D, GADD45A, INIP, MRE11, TENT4A, ORC5, SMG1, ERCC1, XRCC4, WRN, SPO11, FANCE, POLR2F, ESCO1, POLQ, PARP1, SMARCA5, CDK7, MSH3, POLH, TIMELESS, PALB2, UBA1, SUMO1, GEN1, TP53BP1, BRCA1, POLD3, SMARCA2, CHEK2, RNF168, MDC1, RRM1, RAD51B, PRMT6, POLB, REV3L, ABRAXAS1, BLM, HELLS, RAD51, RBBP8, HUS1, MUS81, BRCC3, RAD23B, SMARCAL1, RAD51C, FANCF, SMC3, RECQL4, FANCC, USP7, ERCC4, MCM3, RAD50, BARD1, EME2, EME1, NAP1L1, MCM6, RFC2, RAD54B, LIG4, MNAT1, XRCC6, CDC14B, TOP3A, MAD2L2, SSRP1, RAD54L, ORC1, ATM, XAB2, TOPBP1, CHEK1, FANCL, RRM2B, USP10

Column: sj-docx-2-tam-10.1177_17588359251411096.docx-0-Supplementary_Table_1_HRR-related_and_or_PARP_inhibitor_sensitivity_genes_list_1
Genes (138): GADD45A, XRCC3, XRCC2, CDK7, BRCA1, ABL1, PWWP3A, FANCM, RAD51, RAD50, FANCI, RAD51B, LIG4, WRN, FANCD2, FAAP20, BLM, G2E3, POLB, UBE2N, FCHO2, BAP1, FANCA, XAB2, BRIP1, INIP, FAAP24, HUS1, MCM2, GEN1, CDK5, BRCA2, SMARCA5, PALB2, MSH3, DMC1, SSRP1, POLM, CHEK2, DNMT3A, MNAT1, BRCC3, MRE11, POLK, UBE2A, SUMO1, EME2, ERCC4, RAD23B, HELLS, FANCE, SMARCAL1, FANCF, MMS22L, CHEK1, POLR2F, CDC14B, ATM, POLD3, MPLKIP, RBBP8, RECQL4, SLX4, ATAD5, PLK3, INO80D, SHPRH, KAT5, TEX11, BARD1, DDB1, MCM6, NBN, DNASE1L2, RAD21, MND1, MCM3, ESCO2, PRMT6, FANCG, RAD54B, POLH, RFC2, FANCL, RNF168, FEN1, NAP1L1, UBA1, EME1, XRCC6, PTEN, MAD2L2, LIG3, SEM1, MDC1, ESCO1, TOPBP1, MUS81, SMG1, FANCB, RAD54L, STK36, ORC5, USP1, TIMELESS, RAD51C, ERCC1, DUT, RPA1, ERCC8, REV3L, ORC1, RRM2B, SMARCA2, SLX1B, ABRAXAS1, ATR, RAD52, PSMC3IP, IPMK, TOP3A, TP53BP1, PARP1, NAMPT, CDK12, RRM1, TENT4A, GTF2H3, UNG, POLQ, FANCC, ZSWIM7, RAD51D, XRCC4, SMC3, SPO11, MAPK12, PNKP
